Paper: PMC8974179
Source: Rummagene, which extracts columns of genes from supplementary tables. Genes are given as human symbols even where the study used another organism, and not in the table's order.

Column: KBIE_13_2024330.nxml--Gene
Caption: level. All data represent three biologically independent samples. The primer sequences are detailed in **Table 1**  Primer sequencesPROX1GAPDHMMP28HNF1AHNF1BWNT2CPZFZD9JAK3MMP8β-catenin
Genes (10): MMP28 PROX1 HNF1A WNT2 GAPDH MMP8 FZD9 CPZ HNF1B JAK3
